Paper: PMC4726396 (part 2 of 2)
Gene lists read by software from the paper's tables and supplementary files (Rummagene). Names were converted to human gene symbols, whatever the organism studied; row order is not kept.

Column: srep19787-s5.xls-Table_S6b-Table_S6b_Breed-specific-nsSNP_containing_genes_in_QTL_regions
Caption: Supplementary Table S6
Genes (590): HDHD3 INS LY96 KRT74 KRT4 DNMBP FRMD4B EDNRB ZNF789 HGF LUZP2 PLG POLR3A RMND1 CHGB ABCG5 TECTB STX4 PRKCI CYP4A11 RNLS PUS7L MTMR4 AGPAT4 SLC5A11 STAB2 GPR179 COPB1 PES1 PSIP1 LPP NOSTRIN FOXA1 NOL8 ZNF750 POLR1A ZYG11A PHGR1 TXNDC16 SNRPA COQ2 KCNA4 ACSS3 ZNF345 IGSF5 KIF22 AMDHD1 BCL7B PEX2 SPTBN4 ERICH2 ESYT1 RITA1 CTSF RNF121 ANKS4B VCAN CD8A SLC7A14 PTPRG GTF3A AFM ZBTB32 C1GALT1C1 MRPS5 MORN3 NR2E3 C4A TLR1 CCDC137 C8B MRPS26 CD80 UNC5B NOP53 ASMTL LIG1 KRT6B HOXB4 BMP3 MOCS2 ERLEC1 LLPH PANX3 IL4R NME8 TNFSF12 DCAKD NUCB2 B4GALT4 REST ADAP1 BLNK SPMIP9 FABP6 SULT1C4 SGK2 BAZ2B CLIP1 DNAH3 SGCB PEX1 MYO1D GCC2 MAP4K3 FETUB SMG9 TARP BCL3 SSC4D MACROD2 FAIM2 MYO1A APP PRMT5 TRIM32 ARSK TPST1 RPS6KC1 SPON2 CHFR MLXIPL LGI4 KLRC2 EIF3A DLEC1 SULT1B1 MEGF10 ZNF395 ABCC8 KNOP1 TCP11L2 MPHOSPH10 ORC5 WTAP CTNND1 BARD1 GALNT4 PTRH2 WDR77 FBXW7 CD99 RSRC1 CLEC3A CCHCR1 BLOC1S5 IRGQ FAM161B MSH3 ZNF45 KCTD5 SLK PRKDC ABCA12 SLC39A12 PAX6 VAT1L PKIG KIF5C CALHM2 UBQLN3 SERPINI2 ACAT2 EPRS1 ZFAND2A FAT3 LY75 TLR4 MYOF ATAD2B TMEM247 ECHDC2 CBLC TBC1D14 TUBGCP2 KRT75 MROH1 PCSK1 EGFLAM AOC3 LOXL3 MPP3 ARHGAP10 STAP1 POC5 FAM168A RNF112 NWD1 GGCT PGM2L1 MOCOS CDSN SULT1C3 ZNF423 WDR54 TAPBP FGF5 NOX3 IAPP CSPP1 ZNF226 CLEC12B EPN3 NKD1 XTBD1 SNAPC3 EPB41L4A CSNK2B KRT7 TEX14 EME1 ACAD10 TMEM242 TCF3 LMBRD2 FLNB BPNT1 HSDL2 OSMR KCND2 HNRNPA1 RCSD1 KRT18 PHRF1 NRAP DHX37 CEACAM1 TM2D1 TIPARP GTPBP4 BLTP3B VRK2 SAXO4 S100Z MYO6 GLRX2 ZDHHC4 PPAT ICAM3 SPOCK2 TNK2 TAS2R16 SYNDIG1L CEBPZ GAA USP47 AQP11 IDI1 PLIN1 MPHOSPH9 PSMC3IP ITGB6 SCRN2 ALLC POGLUT1 ANKRD17 DNAAF1 CLN3 CUBN SLC9B2 TMEM44 ADAMTS12 NDUFA5 PLA2R1 SFTA2 NOA1 CD1A LIFR AJAP1 TMEM132A EIF2AK3 AGXT2 PNMA8A CREG1 ZNF227 GGT1 CDH12 SLC22A10 RBL2 APPL2 ZCCHC8 POLR3D PI16 ELAC2 WRAP53 RIOK2 ATP5PB KRTAP9-1 EIF1AD TTC22 NBEAL1 JCHAIN ENDOU TIMM50 SLAMF9 ABHD17A SNX19 TBCCD1 LRCH4 LEMD2 MBLAC1 OR4X1 FAAH ATP6V0A2 LYN HPSE MVK TBL1XR1 SIGIRR ADCY7 MRPS34 RPS6KB2 TXNDC11 AP5Z1 COA4 IGSF9 BCAM MAP3K5 LAMP3 CARD14 SLC30A10 C2CD3 CCDC149 ASCC2 DIMT1 EIF3E CUX2 IFITM3 INPP5D PI3 FUT1 CDK5RAP3 EGR4 BMAL2 GSTO1 RASSF7 MRPS18C DDN WDR53 TPK1 AFAP1L2 DQX1 UNC13C ORC6 PM20D1 PLEKHG1 GDF2 ARHGAP24 RBM20 PROCA1 DNMT1 TENT4A DNTT CDKL2 CLHC1 ALKBH4 WASL EPCAM CDH7 DNM1L NUBP2 PAPOLB DNAJC13 DSEL TRIM6 NPHP1 ICAM1 PIGT THNSL2 CHST3 PTPRQ AKAP6 ACLY CD59 YEATS2 SLC30A5 KARS1 UGT2B10 APOA1 OVGP1 LIPA APLP1 ATAD3A ROBO4 C2 TDRKH ABRAXAS1 SYT10 CARD6 RFC5 ERAP2 NOP56 EPO LDLRAD1 SLC12A5 RAB11FIP2 PRR5L KRT36 TRIM10 STARD3 IL21R DCAF6 TRPS1 SLC5A9 YTHDF3 EMCN FANCL SLC5A8 LRIG3 ATAT1 ARHGAP20 CCT2 NUP155 TKFC UMPS EMILIN2 IL31RA NECAB2 PNPLA2 PLEKHA3 NCF4 SLC25A48 SLC13A3 GASK1B TRAPPC12 SLC26A7 PIAS3 SLC27A6 NGFR STON1 FNDC3B TIMMDC1 ERAP1 CCDC70 RNF43 SIPA1L2 GARIN4 STIL CAPN5 COL11A2 LRRC66 IHO1 HPS5 ODF4 ZKSCAN2 CLVS1 ALDH16A1 CAMTA2 VPS36 RNASEH1 UBD PGAP3 DDR1 NRG3 TG INHBC HELB ZNF462 ASNSD1 CLEC14A PLAUR MATR3 TMF1 CRH NDUFAF1 VPS33A SBF2 FREM1 DCBLD2 ATP1B4 THUMPD2 CRX CNGA1 PXMP2 B3GNT6 RSAD1 CDK4 FBXO7 PATJ SLC46A1 CAST UCHL1 BPIFC POLK BAZ1B ETV3L AVPR1A MTRR SACK1D FEN1 SERF1A ANPEP ATF6B JAML TRIM15 KRT85 APBA2 MANBA MTIF2 DCTN1 DAGLB SLC5A1 UTS2R CFTR ANAPC5 UFM1 GABBR1 NR2C1 PRG3 MTR MS4A8 TBC1D12 USP44 OPRK1 RRP12 ANXA9 FDX2 VSIG8 MYRFL RIC3 RNF32 RABEP2 AACS UPK3BL1 SLC12A9 NAGLU UEVLD SAMD9 ARFGEF1 PTX3 SGSM1 ZCCHC4 GUCY1A2 ZNF277 NOP10 GUCY1A1 ABCG2 TAGAP SNX4 RAD51 DNASE1L2 CORO1B SIRT1 LAD1 MTFR2 FABP4 ARPIN KPTN SMCO1 GABRG2 PLCE1 TPCN2 SERGEF CCDC39 TNC SHROOM3 STOM TMEM215 METTL2B ABCF3 LYPD4 KCNJ14 HMGXB4 PTCD3 BRAT1 NCSTN TAP1 HPD SLC52A2 SFSWAP LRWD1 EIF2AK2 SOX5 EPHA1 PTMA CACNA1G NEK3 CRCP ANGPTL6 CKAP2 WSCD1 PDCD11 MRPS27 BUD13 TMEM184A EML4 NID1 TSGA10IP FASTKD1 LRRK2

Column: srep19787-s5.xls-Table_S6c-Unnamed_6
Caption: Supplementary Table S6
Genes (1270): DARS2 PACRG TMEM63A MBD4 NPAS2 ZFAND2A PPP1R3F FIGNL1 SPINK5 FCGR1A VWF MAMDC4 SMCO1 MICU3 ZNF74 CCT5 TMEM44 IFITM3 TTF2 PATJ PRKDC SHROOM3 SPATA22 CUX2 CLIP1 NUP205 DOK2 INS SLC12A9 AVPR1A ZKSCAN2 FETUB ZYG11A CEACAM1 KIF5C POLR3A ZNF789 RGP1 KIF22 POLA1 BLNK ODF4 OVGP1 CHPF2 SPTBN5 ARSK MDK FUCA2 ATAD2B GTPBP10 TMEM184A C2CD2 DDX24 IPO4 SAMD9 BPNT1 SLC25A48 ERLEC1 PCDHB11 CTNND1 TP53RK GGTA1 VSIG8 INPP5D PRP4K AKR1C4 GZMB STPG1 BDKRB2 LAD1 SERPINI2 DENND2D BCAS1 KRT6B HDGFL1 SLC39A10 RGSL1 ST7L FUT1 ORC5 NUDT14 FGF5 HEATR6 RNASEH1 C4A NLRP5 PCDHGB4 MPHOSPH9 PAM C1QB ELAC2 METRN TTC3 DNAAF1 URGCP MATR3 PTX3 HSPBAP1 METTL2B DIS3L2 POC5 GTPBP2 WDR54 CDHR2 CREBBP EIF2AK2 LRWD1 PLA2G4B SNX19 ABCG5 CMTM2 STON1 PROCA1 ARHGAP39 OOEP TBCCD1 PGK2 CDH7 MTRR NGFR ZNF277 ERICH5 P4HA2 CACNA1G RBBP5 FBXO10 TSEN54 QRFPR KPTN LRRC66 STOM SGSM1 GAA A4GNT ZNF609 ANKRD33B WDR53 PTH1R RAD50 KARS1 S100A16 MINDY4 UNC13B SLC26A7 HACL1 MAGEE2 FBXW7 TNN KCNJ14 BARD1 JMJD6 EGR4 POLB LANCL2 NID1 FASTK ACLY KIF9 GIMAP5 TCF3 VSIG1 NAGLU ALPK2 ZNF667 GRXCR2 AJAP1 IGSF9 TRIO OXNAD1 TC2N OBSCN MYO1D SLC6A9 ATAD5 NMUR2 USP45 BUD13 ATF6B DLEC1 GARIN4 SLC14A1 LAMB3 TAF9B TNC LEMD2 GTF3A ADGRF1 HPSE HEPHL1 DSG2 PEX1 ECT2L LTB4R MRPS11 CSF1 BRAT1 FCGR2B TRIM10 PLAUR CCT2 NR2E3 EIF2A RSRC1 RBMX2 SLC36A2 TRAPPC12 AGT TMEM17 MBL2 ATG2B THUMPD2 LY9 PLA2G7 MACROD2 GOLGA2 RPAP2 MRPL55 NT5DC1 ASH1L GLRX2 MLXIPL CACNA2D1 BFAR RPS6KC1 PRG3 JCHAIN SLC1A6 MYL3 PIK3C2G PPAT PTPRQ GBGT1 TRIM32 SLC7A14 AMDHD1 NKD1 STON2 TMEM253 SERGEF WDR41 POGLUT1 MRPL44 KIF27 OR4D9 ZNF423 FAHD2A CDKL2 WDHD1 MTFR2 LGI4 FAM124B EMG1 CSNK2B ITPRID2 RGS18 PRKCI BCAM ERAP2 CHI3L1 TTLL2 MVK NDUFS2 TARP FAT3 MAP4 CLSPN EEF1B2 ALKBH8 CC2D1A MCM6 FDX2 ECHDC2 CNGA1 TAGAP ATP5PD CHST3 ZNF45 TXNDC11 TBC1D14 GRM1 SACK1D SCG3 KRT85 TECR BPIFC PLCE1 TDP2 LMO4 SLC4A7 TAS2R16 GCC1 ICAM1 TECTB DDR1 MKLN1 TEX14 RRP36 NOL8 KRTAP11-1 AGPAT4 SIVA1 OR4X1 DCTN1 THBS2 AMH DRC7 PES1 LMBRD1 STX4 NOSTRIN IL21R PM20D1 DPPA4 RITA1 N4BP1 TPGS2 SV2B NBEAL1 NECAB2 PDGFRL PRSS37 RMND1 OR12D2 SLC35F3 LYPD4 CCR6 LRCH4 SPTBN4 SMAD4 TPK1 FAM161B LY96 MRPS22 ANXA9 IL4R WTAP ETV3L ACAD10 MYO19 MAP3K5 CNGA3 MAX SYNDIG1L NOA1 PLA2R1 PLA2G2A AP1AR LAMP3 ZNF554 CLRN2 INTU PRMT9 EMILIN2 USP47 CALHM2 NOP53 RHBDL2 ERICH2 C2 CIAO3 ROBO4 VCAN CDH12 RRP12 UTS2R SFTA2 EPO PPT1 TMEM260 TMPRSS15 VPS37A ZCCHC4 QDPR PLEKHA3 OPRK1 ZNF398 UBA7 DZIP3 CKAP2 HERC2 UBQLN3 ABCG2 PAPOLB MOCOS PLEKHB2 TUBGCP2 IL31RA S100Z RAD51 PLCL1 SUGT1 NUP155 BCL7B GIMAP7 KRT36 POLR1A LEP DET1 RNASE6 CARD6 OIT3 MYRFL SNX25 SLC12A5 GGT6 RIPOR2 PRMT5 ANGPTL6 SH3GLB2 PNPLA2 ZNF226 UFM1 ABCC6 LRIG3 IL10RB NAPB PRKN TLR7 EPN3 COG8 FABP6 CDK5RAP3 ATP6V0A2 MEGF10 BMP3 PTPRU LRP12 THEMIS MYOF CES4A LCP2 TBC1D12 MRPS24 VMAC CAPN5 UFL1 BPIFA1 NMNAT1 CIPC TNFRSF1A RFC5 TGM5 PSIP1 VAT1L ECHDC1 SNX4 GABRG2 UNC13C LYN DQX1 ZNF445 ZNF599 QSER1 DDI1 TLR1 ANKS4B ADAMTS12 CD46 BOLA1 LRRIQ1 NOX3 GSTA3 TMEM132A FRMD4B COQ2 CBS CPA1 PLIN1 LUZP2 EME1 SPAG17 MPHOSPH10 RNF43 LDLRAD1 GOLM2 ITLN2 STAP1 TRPS1 IDI1 RSAD1 LLPH EIF3E TRIM6 SFSWAP PRSS16 DZANK1 KCNH2 AFAP1L2 TTC22 METTL21A ASB5 GABBR1 FLNB ZNF830 PIAS3 CLN3 TPRN GMPPA PDGFRB ARMC9 NOL3 VIPAS39 ELMO3 NET1 CCDC88C MTIF2 LY75 THAP10 ABCA4 GHITM ARHGAP10 USP44 KIF2B SPATA6L GGCT PDLIM3 BAZ2B TYR CPQ CD1A ASCC2 MYOC FNDC3B ABCA12 HMGXB4 GPRIN2 RNASE1 C2CD3 RPAP1 NDUFC1 PIKFYVE HDHD5 AGXT2 PDLIM4 SLC33A2 APP SNRNP40 SYNE2 CCDC59 RCSD1 PLEKHM3 SLC2A10 SLAMF9 DOCK7 SLC37A3 ZSCAN26 CPSF2 WBP4 FCHSD1 CLEC3A PROKR1 PAMR1 MICALL1 KCTD4 AADAC TDRD3 ATG4C GPR85 PLA2G4F PRG4 SLC30A10 PKIG PPIF CELSR3 GRTP1 PDYN MAP4K3 PDCD11 SIGIRR INHBC EFHC1 ADRA2B DIMT1 DNTT COL11A2 SPOCK2 B3GALNT2 CSTF2T NAGPA CARMIL3 ANKRD50 ZZEF1 GPA33 DYNC2I2 TNK2 CHGB ARFGEF2 BMAL2 NME8 ACSS3 SEC14L5 NLRP9 PHGR1 DDN PTCD3 CHRNA5 NPHP1 CHFR L3HYPDH BLTP3B EPHA1 MSH3 PI3 SCO2 IL36R CCR8 VRK2 TENT4A IGSF3 IQCB1 EIF1AD WASL UTP6 LYRM9 MCM3AP CHTF18 ANKRD34C SPICE1 MTUS1 MRPS34 NCKIPSD OSBPL3 RBM17 MRPS18C CAMSAP1 GAS2L2 INPP5E ARHGAP1 FAAH DSC1 RASEF DNAH7 ZDHHC4 PLA2G2F KLHL12 PROM1 ABCC8 LIG3 TMEM89 PANX3 XDH DNMT1 IL22RA1 SCRG1 ALDOB CCDC85C FOXA1 ZNFX1 EXTL1 MTERF3 TMEM51 TG MAN2A2 TRIM15 FAM149A CAMTA2 DDHD1 ADCY3 PRR5L CRYGC TAPBP PI16 SLC7A6OS ATAT1 SULT1C3 TMF1 PAX6 TM2D1 EML5 HMCN1 UBD TSPYL1 HELB KRTAP10-2 GASK1B UCHL1 CDSN LRRK2 WSCD1 CRCP CFTR LMBRD2 XPNPEP3 VCAM1 ARHGEF10L GDF2 EIF2AK3 PNMA8A FOXO3 TLR4 LARS1 NCK1 LRRC4 ENDOU RNF32 EPHA10 MRPS5 ANXA7 HOXB4 BANF2 CARD14 ZFP2 PHLPP2 ADCK2 CNOT10 ABHD17A RPS6KA2 PLEKHG1 MFF MORN3 LBR ABHD5 IHO1 ZNF691 MAP3K6 FEN1 SIRPB1 CRYGD CIB3 SPTAN1 OXTR GLB1 QTRT2 ABCA9 NDUFAF1 ZFYVE26 SULF2 DOCK9 BOD1L1 CREG1 CCL5 MEF2B SPTLC1 AOC3 SCML2 MTR CRX HSDL2 SETD5 HGF RASSF7 PGAP3 OPN1SW SLK TMEM215 RNLS KANK4 BRF2 IAPP NRAP SLC27A6 CFAP97 BLOC1S5 CLDN8 TENM1 NSG1 UMPS SLC22A10 ZCCHC8 TFF2 MASTL CBLC OTOP3 PTMA RAB11FIP2 ZNF329 DYSF RBL2 RNASEL STAMBP CD38 RNF121 TIMMDC1 GORAB MTMR4 ORC6 ARHGAP24 PYGL SMPD3 AHCY FBXO48 USP8 SYT10 UPK3BL1 YEATS2 KRT74 EVC CSPP1 CIST1 TPST1 LOXL3 ZNF582 SGK2 GUCY1A1 CEBPG CCDC149 ZNF462 HNRNPA1 PRRG4 ANPEP CAMK1G TOM1L1 SERF1A POP1 KLRC2 CEBPZ OSMR CDCA8 CCT8 ZNF592 CD80 URB2 MS4A8 CD320 STK3 ESYT1 POM121L2 AKAP6 HPD CLYBL SLC2A12 TRIM17 STARD3 NOTCH4 TMEM247 ESPNL APOA1 TSGA10IP NTN5 RPS6KB2 ECD LEPR FREM1 ITIH5 WDR77 TMEM242 EIF3A REST EPB41L4A HDHD3 MYO1A POLK SIPA1L2 YTHDF3 SPMIP9 SLC13A3 WWTR1 EYA2 MYT1 TNFSF12 GUCY1A2 MRTFB MBLAC1 EMCN PEX2 TBC1D9B NOP56 SULT1C4 IGSF5 CD59 APLP1 SRGAP3 SIRT1 LMNB2 LPP SLC4A3 PUS7L MPV17 ABHD8 CCDC39 AKAP8 SLC5A1 HSPA13 DRC1 TRAT1 STIL NEK3 GOLM1 PSMC3IP DLC1 TAB2 NCF4 ATAD3A PIGT DNMBP LIG1 NDUFA5 SPSB2 SRA1 SPATA3 FAM168A MYO6 CD101 TYRP1 SBF2 MAP1S AFM LSAMP LRRC24 GRIN2B EXOC3L1 CYP4A11 DOCK10 PHRF1 DCAKD PLG ARHGAP20 GPLD1 TDRKH NXPE4 CEP120 ABCF3 DNAH3 DUSP11 XAF1 SCGN PTPRC GGT1 NOP10 PTPRZ1 SNX7 C1R MDP1 SLC28A1 TCP11L2 FBXO7 NR1I3 ARHGEF5 PLS1 ALKBH4 UTRN SSC4D TIMM50 CLEC12B KRTAP9-1 AACS GADL1 EGFLAM ALDH16A1 CLEC14A SLC46A1 MACF1 STAB2 COL15A1 FPGS BCL3 EPHX3 AP5Z1 CCDC137 STK36 ZBTB40 ENPP5 PRXL2A RBPMS PID1 VPS33A ZNF677 SPEG SPON2 SDHC NR2C1 UTP25 BAZ1B PXMP2 TAT ZBTB32 RNASE3 SAYSD1 IVL C8B RNF25 OTOP2 XRCC2 TNFRSF6B GTPBP4 GUCY2C KRT7 AHCTF1 AKR1B10 NEDD9 TJAP1 ACR AP3M1 APTX NUBP2 GIMAP4 ZNF395 EXOC2 LRAT KCND2 CORO1B SLC25A47 PSRC1 GSTO1 SLC5A11 GLDC DIAPH3 APLF SNRPA NRG3 PLEKHO2 TARS3 CYP2E1 HPS5 CAST MROH1 VPS36 NUCB2 SERPINB7 DHX37 RBBP8 TMEM176A RLF IFNLR1 DSEL YTHDF1 GJB5 GALNT15 PGM2L1 PTGIS SERPINB2 CD163L1 SLC5A8 SAXO4 ICAM3 BOC DAGLB TMEM171 AQP11 FABP4 ITGB6 FAM111B EIF2B4 ANAPC5 ZFAND2B B3GNT6 TPCN2 GBP6 NFATC1 ASMTL FASTKD1 TRUB2 CCDC70 CDK4 APBA2 KRT18 PHYHD1 AANAT SLC5A9 BTBD17 SIRPA NDN KCNA4 BASP1 MBOAT4 MPP3 EDEM3 DBNL ERAP1 LIPA KIZ HEMGN SND1 SLC52A2 TAP1 GYPB RCBTB2 EML4 CLSTN3 CCDC13 APPL2 GDI2 GARIN1A HAVCR2 LAMB2 ZUP1 PARP1 SMG9 HDDC3 NDUFS1 ZEB1 CUBN FUT5 COPB1 UEVLD NWD1 FUCA1 CPNE7 MC1R ADAP1 CD209 NFKBIZ THNSL2 GSTM1 SACM1L PTRH2 CBFB MCOLN3 WRAP53 GBP4 MARF1 RBM28 GCC2 SLC30A5 MTFMT ALDH5A1 PLCB1 RPS6KL1 MED6 PROK1 FSCB XTBD1 ATP5PB ZSCAN30 SAMD13 BBS7 ZNF345 SASS6 SERPINB10 PTPRG CLVS1 ADGRG7 DCBLD2 CCHCR1 USH2A ATP1B4 DNASE1L2 POLR3D FANCA CD8A SLAMF7 ELOA UGT2B10 RNF112 PTGES2 TMEM125 KRT4 SLC9B2 KNOP1 ZNF227 F2 B4GALT4 CD4 F5 CRNN MSTO1 DNAJC10 FAIM2 LRRC1 WDR7 HNRNPM HRH1 ATMIN MOCS2 LIFR UNC5B DCAF6 ARHGEF26 ZMYM1 KCTD5 ANKRD17 RHNO1 MDN1 PTCRA ARPIN KCNE2 ARFGEF1 DNAJC13 ASPM CSGALNACT1 DBF4 ZNF596 RBM20 TGFBRAP1 CTSF EXOC3 TBL1XR1 RBSN JAML ZNF750 EXO5 WDFY4 FBXL8 KCTD19 SULT1B1 TNMD RIOK2 SLC66A1 NRP1 TSC22D2 TMPPE BCS1L ZNF555 CRH TKFC RABEP2 GALNT4 PALMD CEP97 RFX7 LGR5 GPR179 SNAPC3 CLHC1 RNASEH2B RIC3 MANBA KMO MYEF2 MGME1 TXNDC16 EPCAM ACAT2 LACC1 ACAD9 SCRN2 DDX52 CAMSAP3 DPP8 CFAP100 LGSN PPFIA4 TNIP2 SYT15 ALLC RBBP9 EDNRB SOX5 IRGQ MRPS26 DNM1L C1GALT1C1 PCSK1 CCR4 IFRD1 HK3 NCSTN AEBP2 NIFK TIPARP CD99 ARMCX2 EPRS1 HIF3A GJC2 FANCL CDKL1 HILPDA ASNSD1 MRPL46 SNX10 SGCB SLC16A14 EEF2KMT BTNL2 LYST SLC39A12 ABRAXAS1 MTBP ADCY7 MRPS27 GAPDH DNAI3 PLA2G2E UBN1 ZNF862 COA4 NHSL1 AFG1L KRT75

Column: srep19787-s8.xls-Table_S9a-Table_S9a_Breed-specific-InDel_containing_genes_in_JBC
Caption: Supplementary Table S9
Genes (23): SMARCA4 ACTB SPINT2 PCDH20 ASPH SELP NSRP1 YAF2 LYST TMX4 MAPK4 DUSP22 GYPA IL36R HERC5 R3HDM2 POLR2A CEACAM1 TRIM29 OXCT2 ELOA ALAS1 UST

Column: srep19787-s8.xls-Table_S9b-Table_S9b_Breed-specific-InDel_containing_genes_in_QTL_regions
Caption: Supplementary Table S9
Genes (12): YAF2 ASPH R3HDM2 PCDH20 SPINT2 SMARCA4 HERC5 DUSP22 POLR2A CEACAM1 NSRP1 ACTB

Column: srep19787-s7.xls-Table_S8a-Table_S8a_Breed-specific-InDel_containing_genes_in_RAN
Caption: Supplementary Table S8
Genes (26): FOXN3 ABCD3 ANXA1 TREM2 F5 RBMX2 XAB2 LRRCC1 ADH6 BASP1 LANCL1 BBS5 CD300LB ANKRD49 MEDAG ZNF596 FBXO4 HTR6 ASPH GIMAP4 ELAC2 CD1A ST8SIA5 TAAR6 RPS6KL1 SLC35D1

Column: srep19787-s7.xls-Table_S8b-Table_S8b_Breed-specific-InDel_containing_genes_in_QTL_regions
Caption: Supplementary Table S8
Genes (9): ELAC2 BBS5 MEDAG CD1A FOXN3 ASPH ANXA1 FBXO4 ADH6
